Paper: PMC6305657
Source: Rummagene, which extracts columns of genes from supplementary tables. Genes are given as human symbols even where the study used another organism, and not in the table's order.

Column: MGG3-6-1188-s001.docx-0-Gene_Name
Caption: with strong support of mitochondrial localization (Calvo, Clauser, & Mootha, 2016) (Supporting information Table **S1**)  Click here for additional data file
Genes (385): A2ML1, AAAS, AARS1, AARS2, ABCA1, ABCB11, ABCB4, ABCB6, ABCB7, ABCC2, ABCC6, ABCC8, ABCC9, ABCD1, ABHD12, ABHD5, ACAD9, ACADM, ACADS, ACADVL, ACE, ACO2, ACOX1, ACSL4, ACTA1, ACTA2, ACTB, ACTC1, ACTG1, ACTG2, ACTN2, ACTN4, ACVRL1, ACY1, ADA2, ADAMTS10, ADAMTS17, ADAMTS2, ADAMTSL4, ADAR, ADCY5, ADCY6, ADGRG1, ADGRG6, ADSL, ADSS1, AFF2, AFG3L2, AGBL1, AGK, AGL, AGRN, AGT, AGTR1, AGTR2, AGXT, AIFM1, AIMP1, AKAP9, AKR1D1, AKT1, AKT3, ALAD, ALAS2, ALDH18A1, ALDH1A3, ALDH3A2, ALDH7A1, ALG1, ALG11, ALG12, ALG13, ALG14, ALG2, ALG3, ALG6, ALG8, ALG9, ALPL, ALS2, ALX1, ALX3, ALX4, AMACR, AMPD1, AMPD2, AMT, ANG, ANK2, ANK3, ANKRD1, ANKRD11, ANLN, ANO10, ANO3, ANO5, ANOS1, AP1S2, AP4B1, AP4E1, AP4M1, AP4S1, AP5Z1, APOB, APOE, APOL1, APP, APPL1, APTX, ARFGEF2, ARG1, ARHGAP31, ARHGDIA, ARHGEF10, ARHGEF15, ARHGEF6, ARHGEF9, ARID1A, ARID1B, ARL6IP1, ARSA, ARSI, ARX, ASAH1, ASCC1, ASL, ASPA, ASPH, ASPM, ASS1, ATL1, ATL3, ATM, ATOH7, ATP13A2, ATP1A2, ATP1A3, ATP2A1, ATP2B4, ATP5F1A, ATP5F1E, ATP6AP2, ATP7A, ATP7B, ATP8A2, ATP8B1, ATPAF2, ATRX, AUH, B3GALNT2, B3GALT6, B3GLCT, B4GALNT1, B4GALT1, B4GALT7, B4GAT1, BAAT, BAG3, BCKDHA, BCKDHB, BCL11A, BCOR, BCS1L, BFSP1, BFSP2, BICC1, BICD2, BIN1, BLK, BMP4, BMP7, BMPR1B, BMPR2, BOLA3, BRAF, BRWD3, BSCL2, BSND, BTD, C2CD3, CACNA1A, CACNA1B, CACNA1C, CACNA1G, CACNA1H, CACNA1S, CACNB4, CACNG2, CAD, CALM1, CALM2, CAPN3, CARS2, CASK, CASQ1, CASQ2, CASR, CAV1, CAV3, CBL, CBS, CC2D1A, CC2D2A, CCDC22, CCDC78, CCDC8, CCND2, CCNO, CCT5, CD2AP, CDC5L, CDH15, CDK5, CDK5RAP2, CDKL5, CDKN1C, CDON, CEL, CEP152, CFC1, CFL2, CFTR, CHAT, CHCHD10, CHD1L, CHD2, CHD7, CHD8, CHKB, CHMP2B, CHMP4B, CHRM3, CHRNA1, CHRNA2, CHRNA4, CHRNA7, CHRNB1, CHRNB2, CHRND, CHRNE, CHRNG, CHST14, CHST6, CISD2, CITED2, CIZ1, CLCN1, CLCN2, CLCN4, CLCN5, CLCNKA, CLCNKB, CLDN1, CLIC2, CLN3, CLN5, CLN6, CLN8, CLP1, CLPB, CLPP, CNTN1, CNTNAP1, CNTNAP2, COA5, COA8, COASY, COG1, COG4, COG5, COG6, COG7, COG8, COL11A1, COL11A2, COL12A1, COL13A1, COL17A1, COL18A1, COL1A1, COL1A2, COL2A1, COL3A1, COL4A1, COL4A2, COL4A3, COL4A4, COL4A5, COL5A1, COL5A2, COL6A1, COL6A2, COL6A3, COL8A2, COL9A1, COL9A2, COL9A3, COLQ, COQ2, COQ4, COQ6, COQ7, COQ8A, COQ8B, COQ9, COX10, COX14, COX15, COX4I2, COX6A1, COX6B1, COX8A, CP, CPAP, CPOX, CPS1, CPT1A, CPT1C, CPT2, CRB2, CRBN, CREBBP, CRELD1, CRYAA, CRYAB, CRYBA1, CRYBA4, CRYBB1, CRYBB2, CRYBB3, CRYGB, CRYGC, CRYGD, CRYGS, CSF1R, CSRP3, CST3, CSTB, CTC1, CTCF, CTDP1, CTNNB1, CTSC, CTSF, CUL3, CUL4B, CUL7, CWF19L1, CYP1B1, CYP24A1, CYP27A1, CYP2U1, CYP4V2, CYP7B1, D2HGDH, DACH1, DAG1, DARS1, DARS2, DBT, DCAF17, DCAF8, DCHS1, DCN, DCTN1, DCX, DDHD1, DDHD2, DDOST, DDX3X, DEPDC5, DES, DGAT2, DGKE, DGUOK, DHCR7, DHDDS, DHODH, DHTKD1, DIS3L2, DISP1, DKC1, DLAT, POPDC1, VMA22

Column: MGG3-6-1188-s001.docx-0-Gene_Name_1
Caption: with strong support of mitochondrial localization (Calvo, Clauser, & Mootha, 2016) (Supporting information Table **S1**)  Click here for additional data file
Genes (390): CCNQ, CRPPA, DLD, DLG3, DLL1, DLL4, DMD, DNA2, DNAAF1, DNAAF2, DNAAF3, DNAAF4, DNAH11, DNAH5, DNAI1, DNAI2, DNAJB2, DNAJB5, DNAJB6, DNAJC19, DNAJC3, DNAJC5, DNM1L, DNM2, DNMT1, DNMT3A, DNMT3B, DOCK6, DOCK7, DOK7, DOLK, DPAGT1, DPM1, DPM2, DPM3, DSC2, DSG2, DSP, DST, DSTYK, DVL1, DYNC1H1, DYNC2H1, DYRK1A, DYSF, EARS2, ECEL1, ECHS1, EDN3, EDNRA, EDNRB, EEF1A2, EEF2, EFEMP2, EFHC1, EFNB1, EFTUD2, EGR2, EHMT1, EIF2AK3, EIF2AK4, EIF2B1, EIF2B2, EIF2B3, EIF2B4, EIF2B5, EIF2S3, ELN, ELOVL4, ELP1, EMD, EMP2, EMX2, ENG, ENTPD1, EOGT, EOMES, EP300, EPB41L1, EPG5, EPHA2, EPHX1, EPM2A, ERBB3, ERCC1, ERCC2, ERCC5, ERCC6, ERCC8, ERLIN1, ERLIN2, ETFA, ETFB, ETFDH, ETHE1, ETV5, EXOSC3, EXOSC8, EYA1, EZH2, FA2H, FAH, FAM20C, FANCB, FARS2, FASTKD2, FAT1, FAT4, FBLN5, FBN1, FBN2, FBXL4, FBXO38, FBXO7, FDX2, FECH, FGD1, FGD4, FGF14, FGF20, FGF8, FGFR1, FGFR2, FGFR3, FHL1, FIG4, FKBP10, FKBP14, FKRP, FKTN, FLAD1, FLNA, FLNB, FLNC, FLRT1, FLVCR2, FMR1, FOLR1, FOXC1, FOXE3, FOXG1, FOXH1, FOXL2, FOXP1, FOXP2, FOXP3, FOXRED1, FRAS1, FREM1, FREM2, FRMD7, FTL, FTSJ1, FUCA1, FUS, FXN, FYCO1, FZD4, G6PC1, GAA, GABRA1, GABRD, GABRG2, GAD1, GALC, GALK1, GALNS, GALT, GAMT, GAN, GAS1, GATA3, GATA4, GATA5, GATA6, GATAD2B, GBA1, GBA2, GBE1, GCDH, GCH1, GCK, GCNT2, GCSH, GDAP1, GDF1, GDF3, GDF6, GDI1, GFAP, GFER, GFM1, GFPT1, GGPS1, GJA1, GJA3, GJA8, GJB1, GJC2, GK, GLA, GLB1, GLDC, GLE1, GLI2, GLI3, GLRA1, GLRB, GMPPA, GMPPB, GNAL, GNAQ, GNAS, GNB4, GNE, GNPTAB, GNPTG, GNS, GOSR2, GPC3, GPHN, GPR143, GPSM2, GREM1, GRHPR, GRIA3, GRID2, GRIK2, GRIN1, GRIN2A, GRIN2B, GRIP1, GRM1, GRN, GSN, GTPBP2, GTPBP3, GUSB, GYG1, HADH, HADHA, HADHB, HARS1, HARS2, HCCS, HCFC1, HCN1, HDAC8, HEPACAM, HERC2, HESX1, HEXA, HEXB, HFE, HGSNAT, HIBCH, HINT1, HK1, HMBS, HMX1, HNF1A, HNF1B, HNF4A, HNRNPA1, HNRNPA2B1, HNRNPDL, HNRNPU, HOGA1, HOXA1, HOXD13, HPCA, HPRT1, HPSE2, HRAS, HSD17B10, HSD17B4, HSD3B7, HSF4, HSPB1, HSPB3, HSPB8, HSPD1, HSPG2, HTRA1, HUWE1, HYCC1, IARS2, IBA57, IDH1, IDH2, IDS, IDUA, IFIH1, IFRD1, IGBP1, IGHMBP2, IKBKG, IL1RAPL1, INF2, INS, INSR, INVS, IQSEC2, IRF6, ISCA2, ISCU, ITGA3, ITGA7, ITGA8, ITM2B, ITPR1, IVD, JAG1, JAM3, JUP, KANSL1, KARS1, KAT6A, KAT6B, KATNB1, KBTBD13, KCNA1, KCNA2, KCNA4, KCNB1, KCNC1, KCNC3, KCND3, KCNE1, KCNE2, KCNE3, KCNH2, KCNH5, KCNJ1, KCNJ10, KCNJ11, KCNJ2, KCNJ5, KCNK3, KCNMA1, KCNQ1, KCNQ2, KCNQ3, KCNT1, KCTD17, KCTD7, KDM5C, KDM6A, KIF1A, KIF1C, KIF21A, KIF2A, KIF5A, KIF5C, KIF7, KIFBP, KLC4, KLF11, KLF8, KLHL13, KLHL3, KLHL40, KLHL41, KMT2A, KMT2D, KPTN, KRAS, KRT3, KY, L1CAM, L2HGDH, LAMA2, LAMB1, LAMB2, LAMP2, LARGE1, LARS1, LARS2, LAS1L, LDB3, LGI1, LIAS, LIM2, LIMS2, LIPA, LITAF, LMBR1, NEXMIF, RETREG1, WASHC5

Column: MGG3-6-1188-s001.docx-0-Gene_Name_2
Caption: with strong support of mitochondrial localization (Calvo, Clauser, & Mootha, 2016) (Supporting information Table **S1**)  Click here for additional data file
Genes (387): CAVIN1, LMNA, LMNB1, LMNB2, LMOD3, LMX1B, LONP1, LPIN1, LRIG2, LRP2, LRP4, LRP5, LRPPRC, LRRK2, LRSAM1, LTBP2, LYRM7, LYST, LZTR1, MAB21L2, MAF, MAG, MAGEL2, MAGT1, MAN1B1, MAN2B1, MANBA, MAOA, MAP2K1, MAP2K2, MAPT, MARS2, MAT2A, MATR3, MBD5, MBTPS2, MCEE, MCOLN1, MCPH1, MECP2, MED12, MED13L, MED23, MED25, MEF2C, MEGF10, MFAP5, MFN2, MFRP, MFSD8, MGAT2, MGME1, MICAL1, MICU1, MID1, MIP, MITF, MKS1, MLC1, MMAA, MMAB, MMACHC, MMUT, MOCS1, MOCS2, MOGS, MORC2, MPDU1, MPI, MPV17, MPZ, MR1, MRE11, MRPL44, MRPS16, MRPS22, MRPS7, MTFMT, MTHFR, MTM1, MTMR1, MTMR14, MTMR2, MTO1, MTPAP, MTTP, MUC1, MUSK, MYBPC1, MYBPC3, MYF6, MYH11, MYH14, MYH2, MYH3, MYH6, MYH7, MYH8, MYH9, MYL2, MYL3, MYLK, MYO18B, MYO1E, MYO5B, MYO9A, MYOC, MYOD1, MYOT, MYOZ2, NAA10, NAGLU, NALCN, NARS2, NBAS, NDE1, NDP, NDRG1, NDUFA1, NDUFA10, NDUFA11, NDUFA12, NDUFA13, NDUFA2, NDUFA9, NDUFAF1, NDUFAF2, NDUFAF3, NDUFAF4, NDUFAF5, NDUFAF6, NDUFB11, NDUFB3, NDUFB9, NDUFS1, NDUFS2, NDUFS3, NDUFS4, NDUFS6, NDUFS7, NDUFS8, NDUFV1, NDUFV2, NEB, NEFL, NEK9, NEU1, NEUROD1, NEXN, NF1, NFATC2IP, NFIX, NFU1, NGF, NGLY1, NHLRC1, NHS, NIPA1, NIPBL, NKX2-1, NKX2-5, NKX2-6, NLGN3, NLGN4X, NLRP3, NME8, NOD2, NODAL, NOG, NOL3, NOP56, NOTCH1, NOTCH2, NOTCH3, NPC1, NPC2, NPHP1, NPHP3, NPHP4, NPHS1, NPHS2, NPRL3, NR1H4, NR2F2, NRAS, NRXN1, NSD1, NSDHL, NSUN2, NT5C2, NTRK1, NUBPL, OBSL1, OCA2, OCLN, OCRL, OFD1, OPA1, OPA3, OPHN1, OPTN, ORAI1, OTC, OTX2, OVOL2, P3H2, PABPN1, PACS1, PAFAH1B1, PAK3, PANK2, PARK7, PARS2, PAX2, PAX3, PAX4, PAX6, PAX8, PC, PCCA, PCCB, PCDH19, PDE8B, PDGFB, PDHA1, PDHB, PDHX, PDK3, PDP1, PDSS1, PDSS2, PDX1, PDYN, PEX1, PEX10, PEX11B, PEX12, PEX13, PEX14, PEX16, PEX19, PEX2, PEX26, PEX3, PEX5, PEX6, PEX7, PFKM, PGAP1, PGK1, PGM1, PHF6, PHF8, PHGDH, PHKA1, PHKA2, PHKB, PHKG2, PHOX2A, PHOX2B, PHYH, PIEZO2, PIK3CA, PIK3R2, PIK3R5, PIKFYVE, PINK1, PIP5K1C, PITRM1, PITX1, PITX2, PKD2, PKHD1, PKP2, PLA2G6, PLCB1, PLCE1, PLEC, PLEKHG5, PLN, PLOD1, PLOD2, PLP1, PLXND1, PMM2, PMP2, PMP22, PMPCA, PNKD, PNKP, PNPLA2, PNPLA6, PNPO, PNPT1, PODXL, POLG, POLG2, POLR1C, POLR1D, POLR3A, POLR3B, POMGNT1, POMGNT2, POMK, POMT1, POMT2, POR, PORCN, PPOX, PPP2R2B, PPT1, PPT2, PQBP1, PRDM5, PRDM8, PREPL, PRICKLE1, PRICKLE2, PRIMA1, PRKAG2, PRKCG, PRKCSH, PRKG1, PRKN, PRKRA, PRNP, PRPS1, PRRT2, PRSS56, PRX, PSAP, PSAT1, PSEN1, PSEN2, PTCD1, PTCH1, PTCHD1, PTEN, PTPN11, PTPRO, PTRH2, PUS1, PXDN, PYCR2, PYGL, PYGM, RAB18, RAB23, RAB39B, RAB3GAP1, RAB3GAP2, RAB40AL, RAB7A, RAD21, RAF1, RAI1, RANBP2, RAPSN, RARB, RARS1, RARS2, RASA1, RASA2, RAX, RBCK1, RBM10, RBM20, RBPJ, RECQL4, REEP1, REEP2, RELN, REN, RET, REV3L, RFT1, RIPK4, RIT1, RMND1, RNASEH1, RNASEH2A, RNASEH2B, RNASEH2C, RNASET2, RNF135, RNF216, ROBO2

Column: MGG3-6-1188-s001.docx-0-Gene_Name_3
Caption: with strong support of mitochondrial localization (Calvo, Clauser, & Mootha, 2016) (Supporting information Table **S1**)  Click here for additional data file
Genes (390): AFG2A, CRIPTO, ROR2, RPL10, RPS6KA3, RRAS, RRM2B, RSPH4A, RSPH9, RTN2, RUBCN, RXYLT1, RYR1, RYR2, SACS, SALL1, SALL2, SALL4, SAMHD1, SARS2, SBDS, SBF1, SBF2, SCARB2, SCARF2, SCN10A, SCN11A, SCN1A, SCN1B, SCN2A, SCN4A, SCN4B, SCN5A, SCN8A, SCN9A, SCO1, SCO2, SDHA, SDHAF1, SDHAF2, SDHB, SDHC, SDHD, SEC63, SECISBP2, SELENON, SEPSECS, SEPTIN9, SERAC1, SERPINA1, SETBP1, SETD2, SETD5, SETX, SF3B4, SGCA, SGCB, SGCD, SGCE, SGCG, SGSH, SH3BP4, SH3TC2, SHANK3, SHH, SHOC2, SHROOM4, SIGMAR1, SIK1, SIL1, SIPA1L3, SIX1, SIX2, SIX3, SIX5, SIX6, SKI, SLC12A1, SLC12A3, SLC12A6, SLC13A5, SLC16A12, SLC16A2, SLC17A5, SLC19A2, SLC19A3, SLC1A3, SLC1A4, SLC22A5, SLC24A5, SLC25A1, SLC25A12, SLC25A13, SLC25A15, SLC25A19, SLC25A20, SLC25A22, SLC25A26, SLC25A3, SLC25A38, SLC25A4, SLC25A42, SLC25A46, SLC27A5, SLC2A1, SLC2A10, SLC30A10, SLC33A1, SLC35A1, SLC35A2, SLC35A3, SLC35C1, SLC37A4, SLC38A8, SLC39A13, SLC3A1, SLC45A2, SLC4A11, SLC52A2, SLC52A3, SLC5A7, SLC6A19, SLC6A3, SLC6A5, SLC6A8, SLC7A9, SLC9A6, SLCO1B1, SLCO1B3, SMAD3, SMAD6, SMAD9, SMARCA2, SMARCA4, SMARCAL1, SMARCB1, SMARCE1, SMC1A, SMC3, SMCHD1, SMN1, SMOC1, SMPD1, SMS, SNAI2, SNAP25, SNCA, SNTA1, SNX14, SOD1, SOS1, SOS2, SOX10, SOX17, SOX2, SOX3, SPART, SPAST, SPECC1L, SPEG, SPG11, SPG21, SPG7, SPR, SPRED1, SPTAN1, SPTBN2, SPTLC1, SPTLC2, SPTLC3, SQSTM1, SRCAP, SRD5A3, SRPK3, SRPX2, SSR4, ST3GAL3, STAC3, STAMBP, STAT2, STIL, STIM1, STRA6, STRADA, STT3A, STT3B, STUB1, STX1B, STXBP1, SUCLA2, SUCLG1, SUMF1, SURF1, SYN1, SYNE1, SYNE2, SYNGAP1, SYNJ1, SYP, SYT14, SYT2, TAB2, TACO1, TACSTD2, TAF1, TALDO1, TANGO2, TARDBP, TARS2, TBC1D20, TBC1D24, TBC1D7, TBK1, TBX1, TBX20, TBX3, TBX4, TBX5, TCAP, TCF4, TCOF1, TCTN3, TDP1, TDRD7, TECPR2, TECR, TENM3, TFAP2A, TFG, TGFB2, TGFB3, TGFBI, TGFBR1, TGFBR2, TGIF1, TGM6, TH, THAP1, THOC2, TIA1, TIMM8A, TJP2, TK2, TLL1, TMEM114, TMEM126A, TMEM165, TMEM216, TMEM43, TMEM70, TMEM98, TNNC1, TNNI2, TNNI3, TNNT1, TNNT2, TNNT3, TNPO3, TNXB, TOR1A, TOR1AIP1, TP63, TPK1, TPM1, TPM2, TPM3, TPP1, TRAP1, TRAPPC11, TRAPPC9, TRDN, TREX1, TRIM2, TRIM32, TRIM37, TRIP4, TRIT1, TRMT5, TRMU, TRNT1, TRPA1, TRPC6, TRPS1, TRPV4, TSC1, TSC2, TSEN2, TSEN34, TSEN54, TSFM, TSPAN7, TTBK2, TTC19, TTN, TTPA, TTR, TUBA1A, TUBA4A, TUBA8, TUBB, TUBB2A, TUBB2B, TUBB3, TUBB4A, TUBG1, TUBG2, TUFM, TUSC3, TWIST1, TXN2, TXNL4A, TYMP, TYR, TYRP1, UBA1, UBA5, UBE2A, UBE3A, UBIAD1, UBQLN2, UBR1, UGT1A1, UMOD, UPF3B, UPK2, UPK3A, UQCRB, UQCRC2, UQCRQ, UROD, UROS, USP8, UTP4, UTRN, VAMP1, VAPB, VARS2, VAX1, VCAN, VCL, VCP, VHL, VIM, VIPAS39, VLDLR, VMA21, VPS11, VPS13A, VPS13B, VPS33B, VPS35, VPS37A, VRK1, VSX1, VSX2, WAC, WDR45, WDR48, WDR62, WFS1, WNK1, WNK4, WNT4, WNT5A, WT1, WWOX, XK, XPNPEP3, XRCC4, YARS1, YARS2, ZBTB42, ZC4H2, ZDHHC15, ZDHHC9, ZEB1, ZEB2, ZFPM2, ZFR, ZFYVE26, ZFYVE27, ZIC2, ZIC3, ZMPSTE24, ZMYM3, ZNF41, ZNF469, ZNF674, ZNF711, ZNF81
